Paper: PMC7814832 (part 1 of 2)
Source: Rummagene, which extracts columns of genes from supplementary tables. Genes are given as human symbols even where the study used another organism, and not in the table's order.

Column: 92d7937aabedbce0008e5f27.xlsx-S10a_Viral_vs_COVID-Upstream_regulator
Caption: attenuated in ARDS patients with COVID-19 versus those with other viral LRTI (Fig. 2d, **Supplementary Data 10**)
Genes (28): IFNL4 CCL5 IFNA4 OSM WNT3A IFNA2 IFNA5 IL4 IFNA10 IFNA21 IFNA14 CD40LG IL27 CSF2 IFNA6 IFNE IFNA16 WNT5A IL33 IL5 IFNL1 IFNA8 IFNB1 EPO THPO IFNA7 PRL IL1B

Column: 92d7937aabedbce0008e5f27.xlsx-S10b_-_Bacterial_vs_COVID-Upstream_regulator
Caption: attenuated in ARDS patients with COVID-19 versus those with other viral LRTI (Fig. 2d, **Supplementary Data 10**)
Genes (33): IL10 TNF CX3CL1 IFNL1 OSM CCL2 IL1B IL17A WNT1 IL3 IL1A LTA IL1RN CXCL10 MIF TNFSF12 TNFSF10 NAMPT IL5 CD40LG IL25 TNFSF11 IL22 IL36A IL6 CSF2 IL33 IFNB1 IFNA2 IL24 CXCL12 IL17C PRL

Column: 3b90302abb4a65d5dd417fc7.xlsx-S11-Gene; 3b90302abb4a65d5dd417fc7.xlsx-S11-ENSEMBL_gene_id
Caption: with severe disease, we observed decoupling of this relationship for several ISGs (Figs. 2e–f, **Supplementary Data 11**)
Genes (100): CD47 LGALS3BP MX1 TRIM5 LPAR6 TXNIP EIF2AK2 ADAR IRF7 MOV10 CSF1 IFIT1 PSMB9 PROCR RNF31 RIPK2 PSMA3 IFITM3 PSMB8 TRAFD1 BATF2 DHX58 PLSCR1 CNP CXCL11 TRIM21 IFI35 CXCL10 OAS1 PSME1 NUB1 RTP4 IFI30 B2M IFIH1 PNPT1 IFI44 SAMD9L IL7 HERC6 GBP2 NMI TDRD7 CCRL2 NCOA7 TAP1 IFIT5 DDX60 IRF2 IFI44L GBP4 SAMD9 STAT2 RSAD2 LY6E CMTR1 PSME2 OGFR IFIT3 IL4R SELL UBA7 HLA-C IRF9 ISG20 IRF1 TRIM26 PARP12 IL15 TRIM25 OASL ELF1 LAMP3 IFI27 TENT5A USP18 CD74 LAP3 IFITM1 IFI6 HELZ2 WARS1 TMEM140 CMPK2 UBE2L6 IFITM2 C1S CASP8 BST2 EPSTI1 PARP14 ISG15 IFIT2 TRIM14 CASP1 PARP9 GMPR SLC25A28 MVB12A SP110

Column: e0707a678f71249518d2c1fd.xlsx-S8a_Viral_vs_COVID-Name
Caption: the transcriptional signature of COVID-ARDS that were also predicted to be regulated by dexamethasone (**Supplementary Data 7**)
Genes (977): AMDHD1 AHCTF1 PHACTR1 FCHSD2 KLK4 KPNA5 HBP1 SDE2 POU6F2 NFIX TNS4 ZNF19 ENO3 AFF3 TMCC1 GNS NBPF19 RNASEH1 ALDH3A1 AKR1C2 GP2 ATP10B SRSF12 HERC5 BLOC1S6 SDR39U1 TADA2A ATP1A3 ZNF124 ZNF135 SLC2A1 PRSS36 ACTA2 RNF144A ABCC9 GLIPR2 FNDC3A TNFSF8 IGSF3 CXCL14 BLK MYCBP2 ANKRD34A ISG20 PLCD3 TUBGCP4 DDIT4 REPS2 NKAP QPCT LAMTOR3 MIPOL1 SLC2A4RG TCAF2 IFNL2 STAG2 OAS3 MAB21L3 A1BG AQP7 ZNF117 PENK INTS6 PRPH HCAR3 BNIP2 SKIL ISY1-RAB43 BBS5 MEIS2 PML FSTL3 CERS2 RB1CC1 TCTN1 GABRB3 ATP13A2 MAD2L1 PIGN SCN3B IL17RD PTPRN2 SLC5A5 H2AX ZNF497 CAMK2A WDR74 RNASE10 TRIM33 NLRC5 ZSWIM6 CLEC4A OR52N1 ABHD12B SRGAP2C RAP1A ZSCAN30 NSUN4 ALOX5AP TMEM178B HECTD3 CTNNA2 MX1 ADGRE3 PARP15 FAM219A DYRK1A NR2F1 CCDC51 COG8 TIMCC ENSA VNN1 KSR1 RP2 EIF4E1B IFRD1 BLOC1S4 NAMPT PPM1K COL16A1 ZNF580 TOB2 GPR137 OR52I1 USH1C LYRM7 PLEKHH2 DCN PTPRC SOX13 SLC38A9 DPY19L4 ACTR2 C4B MPRIP CYP3A43 CKLF SLC17A7 MLPH OR5A1 PNPLA3 PPP1R1C VPS8 CFI SLC71A1 RNF24 ZNF444 CARS2 C5orf58 RASSF2 HRK TNFSF15 DLGAP3 MPST UBE2B CPT1C ZNF75A GSDMB RAB1A SULF1 COL9A2 VSNL1 YPEL5 UGT8 FAM135B INTS1 TCAF1 ASB3 SPPL2B HYAL1 C2CD4A ASAH1 LACTB CACHD1 ATP6V1C1 EPHB6 RTKN BRD8 GIPC1 MZB1 MARVELD3 GOLM1 ZNF829 PRRT2 APOBEC3B LYST ANGPTL4 LRP5 CFAP70 SYT8 MYCT1 MBTPS2 TIFA ACHE NUP42 GEMIN2 GPALPP1 PPP2R5B TECPR1 CERCAM GRB7 C4A TSPAN9 MRI1 UNC13D SPATA1 LGI1 WDR13 DBNDD1 TRIM39 NFKBIL1 CPS1 TRAPPC13 DGKZ LY6E MTG2 PPEF2 PPP1R12A DNAJA3 ARHGAP33 MYO3B DTYMK IFNAR1 ARL17A OSBPL11 SH3GLB1 TAF13 SYT14 ETNPPL LSMEM1 SPINK1 GRM2 COP1 TRIM72 STMN3 TSPAN32 PLPP3 MRGPRX3 TMPRSS4 YWHAB ADAMTSL3 IFT46 TACC2 KLK2 FRK BCS1L CDC42 ZFAND6 DNM1 SAG SATL1 CYTIP ABHD5 ARHGAP23 TELO2 MOBP SPAG9 CXCL8 RAB21 SV2C DCAF17 MUC3A OSBPL8 MYLIP YY1 CCDC66 IL27 SPOCK2 TMEM37 HDAC10 P2RY13 EFCAB3 TBC1D15 PLEKHA1 INAFM1 PDLIM2 ADIPOR1 ANKRD30BL SERINC1 NEDD4 CALB1 SPIRE2 MAGI2 TMEM212 PRKCB PODN SPP1 TRAF2 GRM4 UNC13A PIGL FCER1G SH3BGRL CCNL1 GJD4 TRPM7 EVI2A JAKMIP2 AFAP1L2 MAST1 RANBP2 SLC27A3 MAP1LC3B PXDN PWWP3A SSBP2 ACAT2 IL20RA KCNQ3 DSC2 ZSCAN18 ZNF611 MAL EXOC3L1 ANKHD1-EIF4EBP3 TRIM56 CD53 CNFN HELZ2 SLC15A1 HERC6 MYCBPAP SEC22B TSLIG3C IFI35 PRSS51 TLR6 ARHGAP4 OR1A1 MRPL22 TGFBR1 DEFB115 HNRNPH2 ZFYVE16 ELMOD1 RIT1 CES1 GOLGA7 PCDH17 SLC67A1 TMEM191B SMG7 SEC14L1 S100A8 RUBCN L2HGDH ACAP2 NEO1 TRIM26 SLCO2A1 CCL8 SDCBP COLEC12 CSDE1 C9orf152 OR10H5 RAB8B EPDR1 TCP11L1 ETF1 LRP6 IRF7 ERBB4 ISG15 SCAI ZNF85 CFHR2 COL1A1 TMSB4X MTMR6 CA13 CD38 LRTM1 MFGE8 CSMD1 C1QTNF1 SNX7 SLC35D4 LSAMP IFI6 ESRRG CPEB4 CAPZA2 RPAIN ZNF707 UBE2O LARGE1 TMEM69 FCGR2A CCL15 SLC68A1 DUOXA2 LST1 FNIP1 ZFPM2 BBS9 METTL21A OLAH UBE2S TNFRSF13B C2 NTRK3 ZNF562 OBSCN ITSN2 DMXL2 VNN2 RBBP6 TNK2 ARHGAP8 HBB TYRO3 CDK14 NR3C1 IFNL1 RAB32 CCER2 IRX4 FBP1 TIMM50 MBOAT2 TBC1D26 VPS26A NPPC ZBP1 ZNF83 PIAS1 ZNF281 B2M ZNF616 DNAJC3 NBPF9 UBTD2 GNG10 ATOH8 RNFT2 FBXL13 RAB18 ZNF438 OR2T12 OSER1 KIF5C RLIM PLCE1 LITAF AFF2 FAM241A ZC3H11A PRKD2 ERBIN CEP170 PYCR2 DET1 BMP2K WRAP53 USP32 CEP164 WDR70 SAMD12 TRPM4 RGMA FGD2 CLEC7A EDARADD PTPN12 INPP5F GSDMD LMTK1 SLC12A5 ZNF548 RNF13 PTRH1 ARL14EPL C1orf159 PPM1A ZNF75D KMT2C CSF3 TNFRSF10D ABCA7 EARS2 MYO1C NOS1AP RMND5A DNAJC25-GNG10 TMEM107 FOXP1 MOCOS SAMD8 ANKRD9 MAB21L4 ATP6V1A ASTN2 SEMA3D CFB PON3 OASL COQ2 CYSLTR1 DAD1 MLST8 PREPL KAT6A GPCPD1 HYLS1 S1PR5 TCF7L1 MANBA IQGAP1 LRP4 SHISA9 CDKL1 STARD8 ACSS1 ACSM5 ZFTA ZNF605 EPS8L3 PIF1 LRRK1 CEP63 RNF141 ANKHD1 ZNF334 PAX6 ARK2C HES6 NRBF2 BCR DOC2B PTCH2 CAPN5 SEMA5A LAMP2 RAB20 DISP2 BOK HMCN2 SBNO1 MIEF2 TBC1D8B NRXN3 SYNGR3 CNKSR3 TMEM45A SIGLEC8 CEACAM7 ZMYND8 KRTAP4-16 GLRX5 OSGIN2 FBXL12 PITX1 COMMD4 SRGN CXCR2 UNC93B1 DEPDC4 KIAA1328 PDGFB MS4A4E PCSK2 BLACAT1 RRAGD NIPA1 KCNS1 RUFY4 H3-3A PIGQ KPNA4 TMPRSS2 RAPGEF5 STX6 AP1S2 DHX9 WDR72 MICU1 COX17 NHERF4 AZIN2 NAV3 AIF1L ZDHHC21 C9orf72 KRAS CAPN7 DCBLD2 IL15 FGF8 FGF5 EFEMP2 SYNE2 STS TMEM39B GRAPL SLC19A3 FUT8 NIPAL1 PCSK5 ZNF264 STK33 NOC2L CACNA2D3 LCOR LGALS9C TBC1D7 ATP6V1E1 ANAPC13 LBHD1 RHOT2 SLC25A13 ARHGAP44 CBL ZNF354B DAAM2 FERRY3 PCDH7 CC2D2A SLC17A5 TRIM5 UGT1A6 ALG3 RSPO1 GPRC5C ITPKC OR56A4 HNRNPH3 IFNGR1 TXNDC2 CX3CL1 STOML1 CDH12 CXCL12 STXBP5 FCHO2 CASP5 DMGDH MAPK14 ADAP1 KIAA1755 CD58 FBXL5 CYB561A3 CXCR4 RPS4Y1 ZNF213 SERINC3 ARL6IP5 HAPSTR1 CLEC4G SPON2 LIPC PHLDB1 E2F3 PJA2 FGF13 METTL2A IPMK SUCNR1 AURKC FUT2 RBFOX1 CEPT1 DDX3Y WDPCP PAX5 KIAA0232 GPD2 NUBP2 GDNF PGAM5 QTMAN CPEB1 ARPC5 EVPL APOBEC3D ATP6V0E1 CMTM6 FFAR3 USF3 WRN IKZF3 CR1 ATAT1 IFT80 NSMAF DHX16 POTEI HBA2 ZNF718 ULBP3 CERKL SLC26A4 MTCL1 FSD1 TMEM40 F8A2 IL13RA1 DUOX2 LRRC70 MMP3 NOVA2 USP15 TMEM8B FBXO27 NUPR1 ISLR2 ZNF66 CREB5 SAMD14 IRGQ SLC4A3 PCBP1 LITAFD SCN7A GBE1 NMNAT3 EIF5 CLEC12B SNAP23 BCL2L14 CAB39L OR4F17 EPB41L4A WASHC5 FGF10 AIRIM PLEKHH3 ONECUT1 ZDHHC20 LYSET STEAP4 MORC4 NPIPA1 MED9 NT5M IRS1 LONRF3 RND1 EMC4 TMCO5A MAGED1 PSORS1C1 LTA4H ASCC1 CACUL1 CDKN2B MTMR10 ZNF544 NPC2 SYNPO2L CBFA2T3 CFAP54 GDPGP1 BAG1 NTNG1 HECTD4 VWA3B SNX27 HHLA1 NINJ2 NIBAN1 PATE4 DHX58 JMJD1C PURB GPR65 F8 TULP1 NGFR CHRD WDR76 ATP9B SEPTIN5 BRAF SWT1 ELAVL3 MTHFS RRAGC TCEANC2 CD48 RGS2 OPHN1 ZNF212 THEMIS2 TPT1 MVB12B R3HDM1 ARFIP1 ADGRF5 BROX STK4 ROM1 CDH8 RAD51C RHBDD3 ZNF599 OSTF1 NBPF10 XAF1 DOCK11 HYCC2 HPSE SIPA1L3 B3GALT5 UGT2A1 STAT2 DHTKD1 ZFYVE1 SHFL TRADD PEAR1 TBPL2 TRPV3 GHITM VSTM4 NBPF14 GOLGA6L4 BRCA1 OR7G2 C11orf96 IGSF1 FBN2 SNAPC1 PTEN THBS1 BCAN MUC2 KBTBD2 ETS1 USP9X COX6B2 DGAT2 KRT13 ARPC3 NOP10 CLEC1B S100PBP MMP25 IL11 ATP6V1D RBCK1 PABIR3 ETFB TPRN TNFRSF25 CREB1 TCF4 SLC25A40 DUSP6 ABCA2 PTMS OGG1 ZBTB16 MYRF UQCRC2 HTN3 PARP10 ADAM9 ZNF169 GABRA1 NTNG2 ICA1L CRK GTPBP3 STX7 CYB5R4 SPC25 TAF1C FKBP8 FABP5 SPEG ITGA9 PICALM TARS3 TMED5 LRRC49 SPATA25 COQ10B ECM1 SIM2 GNA13 CSGALNACT2 ROGDI SCAND3 KCNJ15 ADAD2 MDGA2 UBXN2B GBGT1 TRIM14 TTC23 ATCAY LRRTM4 SNX10 CDC42EP1 PCYT1B PPP2R2C CTSF CIRSR FBXL17 CCNJL CSNK1E EPS8L2 MT-ATP8 SGTB CERS3 DNAAF1 RIMBP3C KCNE4 RGS3 GSTO1 DNAAF5 OR2AP1 YTHDF3 STK3 EML3 BACH1 TLE1 ZSCAN2 AGRN ADGRV1 MT2A ACOT9 CHST12 C4orf36 PAPOLA NHERF1 CLEC12A TAF7 FSIP2 GNG5 ZNF547 OR10K1 SLC38A2 RNF31 CCDC198 DAZAP2 RGS22 SECISBP2L TSEN2 LTBR PLCXD3 USP18 RNF130 GAD2 DRD2 SGK1 TMEM135 AP1AR SLAIN2 HOXB13 RNF207 APC POU2AF1 POLE LTC4S BAHCC1 OR5AS1 CCRL2 NIPBL RYBP MED13L CEND1 LDB3 DPP6 KRT17 AOPEP PRKN TRIM11 TRPC1 GABRG2 RAD21 BCL2A1 TLR1 SH2B1

Column: e0707a678f71249518d2c1fd.xlsx-S8a_Viral_vs_COVID-ENSEMBL_ID
Caption: the transcriptional signature of COVID-ARDS that were also predicted to be regulated by dexamethasone (**Supplementary Data 7**)
Genes (977): CLEC4A CYTIP PTEN STAG2 CYSLTR1 C5orf58 ABCA2 FGD2 MOBP PRSS51 TMEM107 TMPRSS4 ACAT2 LTA4H SPINK1 MTMR10 WDR74 NGFR ADAM9 IFI6 IFNL1 ACSM5 BOK SH3GLB1 CLEC7A BBS9 ARL6IP5 USH1C SPAG9 TUBGCP4 EIF5 LGALS9C TMEM69 PARP15 R3HDM1 BCAN LIPC DUOXA2 UGT8 GTPBP3 ERN2 C4orf36 INPP5F PPP2R5B LMTK1 ETFB ZNF611 BRCA1 ASCC1 SMG7 ZNF334 NPPC OR10H5 COQ10B SYT8 DNAAF5 ADIPOR1 CDC42EP1 KRTAP4-16 IFT46 TMEM37 TBC1D15 ELAVL3 ARK2C CEP164 BBS5 L2HGDH HRK S100PBP CFB TRADD A1BG NTRK3 ABHD5 SLAIN2 ARPC3 CFHR2 COL1A1 EPS8L2 POTEI CDH12 ZC3H11A SAMD12 EVPL AQP7 NPC2 CX3CL1 CA13 TMED5 TMEM212 ERBIN TMPRSS2 OLAH ZDHHC20 APOBEC3D TMEM8B IPMK LOC128125814 GP2 BCL2A1 ISG20 PDLIM2 TIFA ACTR2 FAM135B GIPC1 RNF13 ZNF829 MAGI2 ELMOD1 ADGRE3 DPP6 SLC27A3 BLACAT1 HCAR3 CTSF TMEM178B ATP9B PRKN CCDC198 SHFL SULF1 CCL15 TRIM39 SLC15A1 CRK OBSCN OR56A4 KPNA4 ZNF19 SPOCK2 H3-3A PTPN12 FCHO2 HERC5 BACH1 CYB561A3 MEIS2 NMNAT3 ZNF616 SYNGR3 GEMIN2 PCBP1 ZSWIM6 GOLGA6L4 PAX5 RGS2 DNAAF1 TNFRSF10D IQGAP1 STAT2 IKZF3 INTS1 ZFPM2 PTPRN2 PPEF2 PHACTR1 CPT1C NFIX SLC17A5 NOVA2 RUBCN CERS2 TSEN2 PTCH2 UBTD2 ZNF354B OR5A1 TRIM33 IFI35 TMCC1 MIPOL1 CLEC12B OSGIN2 FABP5 SLC71A1 SCN3B PWWP3A DBNDD1 ATP6V1E1 ZSCAN2 SPP1 PHLDB1 ZNF83 IL13RA1 RAB21 KCNS1 ZNF707 NEDD4 MMP25 FRK NBPF14 GAD2 DEPDC4 DNAJC3 RSPO1 B2M PREPL KCNJ15 RANBP2 RAPGEF5 TRIM14 SNX7 IRF7 PSORS1C1 SEC22B ISG15 GPD2 NINJ2 STK4 EPS8L3 ARHGAP8 RAB20 TNK2 GBGT1 ZNF605 PRKD2 KPNA5 FBXL13 SCAND3 TLR6 ISY1-RAB43 LSMEM1 GPR137 UGT2A1 NBPF9 ZNF438 SV2C GNA13 OGG1 CARS2 TGFBR1 OR7G2 RAD51C NSUN4 VPS8 TCP11L1 WDR76 PTRH1 KMT2C HNRNPH2 ANKHD1-EIF4EBP3 CASP5 DUOX2 PIGQ UQCRC2 OR1A1 DNAJA3 EFCAB3 VSTM4 SYT14 MYRF SCAI CEP63 LRP6 MBTPS2 EPDR1 ZFYVE1 TBC1D8B FBXO27 EVI2A METTL21A RRAGD TBPL2 MZB1 TMEM40 SLC68A1 SLC67A1 TECPR1 ATCAY BROX RPS4Y1 CDH8 USP9X SDCBP YY1 KIAA1755 DDIT4 OR52N1 SDE2 HNRNPH3 GRM4 CCRL2 TSPAN9 RIT1 IGSF3 OSBPL11 RAB8B PRSS36 GRM2 MOCOS ADAD2 ZNF75D USP15 CERS3 TCTN1 SSBP2 TBC1D26 KAT6A ZNF444 CCER2 MTHFS NHERF4 GNG10 PABIR3 ACTA2 NTNG2 CTNNA2 ROGDI PLEKHH3 ADAMTSL3 ACHE STOML1 FERRY3 IFNL2 KLK2 E2F3 SPATA1 LARGE1 ZBTB16 ALG3 VWA3B FUT8 TULP1 DOC2B HAPSTR1 RNASE10 DET1 CCDC51 OSBPL8 ERBB4 PLPP3 B3GALT5 TNFRSF13B OSTF1 TRIM56 WDR72 SECISBP2L STS TIMM50 SEC14L1 PIF1 FOXP1 RB1CC1 RIMBP3C LRRC70 PRRT2 ZDHHC21 SLC25A13 LCOR TOB2 SLC5A5 C1orf159 ACOT9 KIAA1328 MUC3A LACTB SLC4A3 ZNF135 GJD4 TMCO5A GDNF MLPH UBE2B PCYT1B CNKSR3 NT5M RNF144A RNFT2 TELO2 MYCBPAP ZNF213 ZNF264 ZFTA HECTD4 MLST8 CHST12 TMSB4X RAD21 TAF1C PJA2 ZNF599 ZSCAN30 MTMR6 OR52I1 GPR65 ARHGAP23 DGKZ UNC13D HYAL1 YPEL5 DCBLD2 ATP6V1C1 CXCR4 AKR1C2 CYB5R4 PLEKHA1 DHX16 PRPH TRPM7 TCF7L1 SWT1 SNX27 ALDH3A1 ITPKC MAL EFEMP2 SH2B1 TXNDC2 GSDMB ALOX5AP NPIPA1 SLC19A3 ACAP2 C1QTNF1 OPHN1 MAD2L1 MBOAT2 RGS3 RNF207 OR2T12 ECM1 NIPA1 LAMTOR3 MAPK14 COP1 RP2 STMN3 TNFSF8 ZNF580 NR3C1 CEND1 PML PGAM5 CAB39L CCDC66 DCN SPPL2B HERC6 GOLM1 AIRIM MAP1LC3B OAS3 IGSF1 CAPN7 ATP6V1A ENSA FNDC3A UNC93B1 LITAF RTKN CHRD BAHCC1 VSNL1 TRPM4 LOC102724159 TNS4 ZNF547 LONRF3 SIGLEC8 NRXN3 SLCO2A1 ZBP1 PPP1R12A S1PR5 MANBA TCAF2 HBB IRX4 HBA2 KLK4 SERINC1 TLE1 CYP3A43 CCNJL NAMPT TPT1 RAB18 CACNA2D3 PIAS1 TAF13 FCHSD2 NUP42 SAG YTHDF3 LRP4 SLC2A1 TMEM191B KRT13 IRGQ DTYMK UNC13A TSLIG3C MT2A ATP10B ADAP1 SATL1 ABCC9 COMMD4 NTNG1 IL27 MICU1 SEPTIN5 ZNF548 RLIM OR5AS1 RNF130 UBXN2B CD53 TRIM11 ATP6V1D AP1S2 HOXB13 ZNF85 SIM2 DHTKD1 CKLF ZNF544 NOC2L EPB41L4A EXOC3L1 ZNF497 ZNF718 TARS3 PDGFB PIGL NOS1AP SPIRE2 FSD1 PCDH7 SYNE2 KCNE4 MPST MRI1 MS4A4E BMP2K SGK1 USF3 WDR70 FGF10 AFF3 LYRM7 EDARADD TACC2 ETNPPL GPRC5C RUFY4 LYST PXDN SDR39U1 PARP10 KBTBD2 PPP1R1C CAPZA2 DYRK1A COL9A2 SKIL COG8 DHX9 FBXL12 ZNF75A DHX58 CNFN GDPGP1 GNG5 KIF5C TCAF1 DUSP6 PTMS LTC4S C4B CDC42 DOCK11 LYSET OSER1 STARD8 IL15 GPCPD1 TAF7 AOPEP SAMD8 TRPC1 SLC38A9 PCSK5 CFAP70 GABRG2 LAMP2 TTC23 ARL14EPL NRBF2 TMEM135 DAD1 FFAR3 PYCR2 VNN2 PIGN CC2D2A SLC17A7 MARVELD3 BCL2L14 CMTM6 IFNAR1 SUCNR1 ANGPTL4 UBE2O C2 IL20RA RAB32 BLOC1S4 PICALM CAMK2A PCDH17 GPALPP1 CSF3 SBNO1 DPY19L4 GHITM MDGA2 BCR ATAT1 MTCL1 UBE2S ISLR2 MVB12B ZNF212 SNAPC1 PEAR1 RGS22 VPS26A GSDMD SGTB USP32 KCNQ3 SPC25 LGI1 RGMA ZFAND6 EIF4E1B AFAP1L2 CERKL MAB21L4 FAM241A RRAGC CES1 ARHGAP4 AGRN ESRRG P2RY13 ATP1A3 C4A RMND5A LY6E DSC2 MX1 DNAJC25-GNG10 AIF1L TCEANC2 FBP1 ZNF66 STXBP5 ICA1L ANKRD9 FSIP2 REPS2 RNF141 CXCL12 TNFSF15 CXCL8 POU2AF1 NLRC5 SH3BGRL MPRIP ZSCAN18 CCNL1 TLR1 QTMAN STX6 ADGRV1 CERCAM PON3 PAPOLA SERINC3 FKBP8 BLOC1S6 PLCD3 EARS2 AP1AR CACUL1 NBPF19 FGF13 HPSE TRIM26 STX7 ARHGAP44 POU6F2 MYO1C CSDE1 ASAH1 ITSN2 INTS6 SLC2A4RG FGF5 GABRB3 PPM1K CREB5 DCAF17 MRPL22 AURKC CIRSR SIPA1L3 DAAM2 SHISA9 JAKMIP2 CLEC4G THEMIS2 F8 FBXL17 NAV3 CSGALNACT2 HES6 TRAF2 LST1 APOBEC3B NR2F1 CSNK1E ZNF124 JMJD1C ZFYVE16 DMGDH IRS1 PURB PLCXD3 IL17RD PODN LRTM1 STEAP4 SLC38A2 CCL8 RNASEH1 POLE ULBP3 DEFB115 RBBP6 NUBP2 ROM1 MIEF2 CXCL14 OR10H1 ENO3 CAPN5 STK3 IL11 PITX1 RYBP SNAP23 CFAP54 WASHC5 ANKRD30BL MAB21L3 SRGN CPS1 SRGAP2C PENK EMC4 FUT2 CEACAM7 BRD8 HELZ2 MRGPRX3 ATP6V0E1 ZNF281 ARHGAP33 COQ2 LITAFD FSTL3 NEO1 MAST1 COX17 COLEC12 RNF31 IFNGR1 C11orf96 NIPAL1 THBS1 GLIPR2 TRIM5 CREB1 ACSS1 HYLS1 TMEM39B PTPRC ANAPC13 TSPAN32 LOC102725191 OR10K1 PLEKHH2 PAX6 HBP1 RND1 ATOH8 SAMD14 FNIP1 LRP5 AMDHD1 C9orf72 LRRK1 BCS1L GABRA1 OR4F17 TPRN KRAS TRIM72 KRT17 FCGR2A SYNPO2L MORC4 ABCA7 DGAT2 CPEB4 METTL2A KIAA0232 SNX10 DDX3Y ITGA9 EML3 C9orf152 TMEM45A MMP3 FAM219A DRD2 PPP2R2C MED9 SPEG ZNF169 MFGE8 CD38 GSTO1 CD48 CPEB1 RHOT2 RAP1A GRB7 OR2AP1 NOP10 RHBDD3 UGT1A6 CDKN2B CSMD1 LTBR ZNF562 CLEC12A KSR1 DISP2 DAZAP2 ASTN2 AZIN2 ATP13A2 WDPCP INAFM1 ETS1 CLEC1B COX6B2 H2AX MYLIP ZMYND8 NIPBL PNPLA3 IFRD1 TADA2A DNM1 AFF2 CXCR2 HYCC2 SLC26A4 LBHD1 NKAP EPHB6 CD58 ETF1 MUC2 OASL SCN7A ADGRF5 SRSF12 PLCE1 SEMA5A BAG1 NHERF1 GNS IFT80 DLGAP3 CDK14 WDR13 CEPT1 STK33 RASSF2 HHLA1 ABHD12B GOLGA7 LDB3 MYO3B TYRO3 TRAPPC13 TRPV3 CBFA2T3 AHCTF1 TIMCC ARFIP1 SPATA25 ANKHD1 LRRTM4 LSAMP BLK CFI RAB1A SPON2 VNN1 XAF1 QPCT WRN RPAIN HMCN2 PRKCB MYCT1 GRAPL GBE1 CEP170 ONECUT1 SLC35D4 MED13L FBXL5 PCSK2 MAGED1 LRRC49 APC CACHD1 RBCK1 YWHAB COL16A1 HDAC10 NBPF10 RNF24 CR1 DMXL2 BRAF HTN3 GLRX5 BNIP2 TCF4 CDKL1 CBL MYCBP2 MTG2 ARPC5 FCER1G CALB1 RBFOX1 PPM1A NFKBIL1 PATE4 WRAP53 TNFRSF25 ANKRD34A HECTD3 SLC12A5 S100A8 SLC25A40 NUPR1 NSMAF FBN2 FGF8 USP18 SEMA3D NIBAN1 SOX13 ARL17A C2CD4A

Column: e0707a678f71249518d2c1fd.xlsx-S8b_Bacterial_vs_COVID-Name
Caption: the transcriptional signature of COVID-ARDS that were also predicted to be regulated by dexamethasone (**Supplementary Data 7**)
Genes (507): MOBP NLRP12 ZNF467 ENTPD1 SPP1 CLDN4 SEMA3C AGTPBP1 NECAB1 CSTA EPSTI1 ICAM3 PSMC5 SRPK2 PLEK HP RGCC FADS3 DYNC1H1 FOXP2 RNF167 CDH17 PGLYRP1 TNFRSF10B DAPK2 PHKA2 ITPRIP ZCCHC2 SMAP2 ARHGAP21 CDA IL18RAP HGF CST7 DCUN1D3 CNTNAP3 SPSB1 KCNE1 ADAP2 ABCB11 CPNE5 HEBP1 RTF2 CEACAM4 TMEM158 OAS1 DPH5 TMEM120A LTB4R MPPE1 C9orf78 NLRC4 CD302 CPPED1 ACAP1 ACOD1 CYP27A1 TMEM71 ST6GALNAC3 DPY19L3 IKBIP MGAM IGSF6 ITPRID1 HECW2 CES1 H1-0 CNNM2 S100A12 CEP19 TNS3 TSC22D1 HSDL2 VRK1 TSPAN31 CFD PDP1 JPT1 PADI2 GYG1 BTN3A3 OSBPL6 AGAP2 DUSP1 TRIO NFKBIZ ZWILCH AKR1A1 CTLA4 MTF1 SLC12A5 CXCR2 MS4A6A ACP3 SUPT6H GNPTAB P2RX7 EXOC6 PLBD2 MYL6 CORO1A PRF1 RIPOR2 SPATA13 C5AR1 F8A2 RGL1 SIGLEC1 ADA2 PLAC8 PPP1R15A PHC1 F5 ALOX15 SLC17A5 CD22 NFE2 SELPLG METTL9 PPP2R3B SIAE CTR9 ANKS1A VAT1 TMT1B SUCNR1 GEM NR1H3 CMTM2 ADM ARL4C PRXL2B SYAP1 ADAM19 PGM1 NQO2 LONRF3 ANKRD30BL GMFG AOAH NHSL2 SLC40A1 TRO PRDM5 ELAPOR1 CLDN10 SP140L FYB2 TMED8 AIF1 LPGAT1 LDHA UPK1B KLHDC8B SAA1 PADI4 SLC23A2 PGM2 SLC6A20 DENND2D AHI1 MMP25 IRAG1 RGL4 G0S2 OSM EMP1 SORBS3 MYOF RP1L1 USP10 GPNMB UBE2F RALB OAS3 RTN3 SLC37A3 ALDH2 SDS MANSC1 HSD17B11 BIN2 FGD4 ADD3 RBMS1 SMTNL1 RNASET2 FOLR3 PRDX1 SCGB3A2 C1orf162 DTNBP1 KIAA0040 ACTB LAMC1 CD93 RGS3 TRPM7 SMARCB1 LOXHD1 CDKN2D GPR27 GALNT3 CDADC1 CCDC7 FCHSD2 LILRA5 RRN3 VSTM1 GM2A PXYLP1 CYFIP1 BTG2 FKBP5 CTSB EMB ZNF185 MCTP2 RAB27A IPO9 AREG PAM ABL1 FABP5 MSL3 SERPINB1 MME ABCA2 PTX3 MCEMP1 MEGF9 ALPL MNDA IDI1 DAAM2 LHFPL2 BPI SH3KBP1 EGR3 SLCO4C1 GPR84 AREL1 TESC SGTB TERF2IP MAP2K6 HES1 NUP98 LYRM7 TNFAIP3 MEGF6 TAGLN2 FAM217B CXCR1 RIMKLB APBB1IP EGR1 NR4A3 SULT1B1 PTGS2 APMAP DR1 EFR3A IPCEF1 IFI44L SLC16A10 IL1B ACTG1 M6PR ARHGDIB FCN1 LILRA1 COA3 TGFBR2 ERGIC1 COL1A1 SELL SYNE1 PFN1 PLBD1 TKT CNTNAP3C NARF PRR13 FAM20A TSPAN2 VPS13D ZNF627 HPGD TRAF5 PI4K2A RETN HMGB2 S100A8 DHCR7 FEM1B ZNF142 NRG1 FRMD4B ADGRV1 NCF4 DPP7 BASP1 DUSP4 R3HDM4 RALBP1 FLOT2 TMX4 DDX24 LRRK2 SERINC5 MLKL PROK2 CA4 TLK1 ZFYVE26 RGS18 RCSD1 NME8 LMNB1 LONP2 ARG1 TIRAP SRF CIRSR REPS2 FCAR WDTC1 MXD3 CAMP CAB39L RSAD2 ZNF664 A2M CAPN2 TPM4 MPZL1 LST1 SLC1A4 CCDC91 PRKDC RPS6KA5 KCNE3 THOC5 PLA2G7 MGAM2 FBXW2 SLC7A11 NDEL1 MAPRE1 CAT EIF4A3 IMPA2 PYGL UQCRC2 ST14 CEBPD SDC2 MYLK STAU2 MAP4K3 FCRL1 CD9 CD109 FLI1 BORCS5 DPEP2 DUSP10 CDR2 PLAAT4 TUBA4A PCID2 HHEX FPR2 PLP2 JADE1 LTB RBP7 OLAH NRROS IFI27 TGFA RGS2 NDUFB1 COA6 GPR141 MCTS1 SOCS2 NIBAN1 CKAP4 DTNB VNN2 S100A9 MARCHF5 KIF21B CD55 CCNJL AFF3 MPZL3 VEGFB LGMN AQP9 CCL20 CRISPLD2 FNIP2 AHNAK TSLIG3B GRB10 NFATC2IP COTL1 LAMB3 IGF1R CNN2 SPTBN1 PIGX CINP PARP12 RAB37 PGK1 GCA TMEM154 CAB39 CD177 CCPG1 SSH2 IL1R2 CDCP1 AHR PPP4R2 IL16 JAKMIP2 PECR P3H2 SAMSN1 INPP5D PHC2 KY CD84 MAML3 ANXA3 IFITM2 CAP1 TTYH3 DHRS7 SKAP2 LY6E TNF PFKFB2 SULT1A1 COL4A2 DAB2 IL1RN UAP1L1 ZFP36 EHD1 JAML HAUS4 NLRP3 CNTNAP3B IL18R1 OAZ2 LIN7A ATM ROGDI OSBPL9 FCGR3B RAB3D GADD45A CHD1 IFI44 WDR72 CCL2 PLEKHA2 C19orf38 FUT7 TSNAX FAM177A1 GPX4 RILPL2 NFIL3 DGKD IL10 MYO1E MAML1 WDR74 PER3 LAMTOR5 CMPK2 TM4SF19 SPINK1 AP3B2 RNF144B SLAIN1 EID2B ATP6V1F TRIM27 CTSL ARLN CHP2 PCTP ZNF106 PPP3CA FAM20C NIBAN2 TRIM33 SCGB1A1 PDXDC1

Column: e0707a678f71249518d2c1fd.xlsx-S8b_Bacterial_vs_COVID-ENSEMBL_ID
Caption: the transcriptional signature of COVID-ARDS that were also predicted to be regulated by dexamethasone (**Supplementary Data 7**)
Genes (510): VSTM1 NFE2 CNN2 PRXL2B SDC2 CYP27A1 FADS3 EMP1 HSDL2 RTF2 ACAP1 SERPINB1 A2M IKBIP FUT7 CTSL COL4A2 C5AR1 CKAP4 LILRA1 NLRC4 IFI44L ABCB11 PLP2 LAMC1 METTL9 FCRL1 TMEM158 TMED8 FLOT2 SMAP2 MEGF9 SCGB3A2 KY GCA MAP2K6 SPP1 APBB1IP PRF1 CAT GRB10 MAML1 JAML PLAAT4 RALBP1 RIPOR2 MAPRE1 RIMKLB MGAM2 SPINK1 SLC37A3 NIBAN1 TSLIG3B PLEKHA2 PHC2 SRF MPPE1 TIRAP CDA G0S2 SLC40A1 MYLK LAMB3 EMB AHNAK SYNE1 CEP19 TM4SF19 CHP2 AREG REPS2 TTYH3 RRN3 UPK1B DPP7 SYAP1 LTB MAML3 PPP2R3B NR4A3 CD22 PYGL NRROS ZNF467 DENND2D CAPN2 ULK3 NR1H3 CDH17 ACTG1 ZNF142 DHRS7 VAT1 CXCR1 LPGAT1 DDX24 COA6 CYFIP1 FAM217B IGSF6 VPS13D GPR27 R3HDM4 NLRP12 TPM4 CORO1A IPO9 CCDC7 CLDN10 CNTNAP3B DAPK2 DGKD PDXDC1 CSTA LILRA5 ZCCHC2 MTARC1 PSMC5 CIRSR TNFAIP3 RAP1GAP2 CMTM2 EID2B DTNB DPH5 MMP25 FPR2 IL1RN CDR2 ZWILCH RP1L1 RETN TNFRSF10B DAB2 MLKL WDR74 MS4A6A AREL1 CD55 FBXW2 HMGB2 ACP3 FLI1 BASP1 F5 GMFG OLAH CDCP1 PADI4 CCDC91 FAM20A IL18R1 SEMA3C IMPA2 TMEM71 NECAB1 SULT1A1 AOAH MXD3 MOBP PCTP C1orf162 IL16 TKT CPNE5 IL18RAP JADE1 PGK1 TESC MANSC1 TRO PECR RAB3D EHD1 PPP3CA MPZL3 CD93 CMPK2 CTR9 EIF4A3 RGS3 LYRM7 EFR3A FAM177A1 ARLN GNPTAB RPS6KA5 CNNM2 PDP1 UQCRC2 TUBA4A IFI27 SKAP2 TSPAN2 RGS18 DYNC1H1 SELPLG AHR IDI1 RNF167 IFITM2 CD9 CHD1 ADD3 COTL1 EGR3 ANXA3 LDHA STAU2 TGFA SOCS2 SLCO4C1 PGM2 CA4 SMTNL1 AQP9 TRIM33 TMEM120A ALOX15 ARL4C LGMN MARCHF5 FNIP2 LONRF3 ARHGAP21 PRDM5 FCGR3B HGF LY6E ZFYVE26 IL1R2 RALB SUPT6H CFD LTB4R BIN2 SMARCB1 JAKMIP2 NQO2 CEBPD PRKDC NUP98 TRPM7 DPEP2 WDR72 TERF2IP SRPK2 HP AHI1 FYB2 CDKN2D DTNBP1 TGFBR2 CTSB MCTP2 CINP MAP4K3 WDTC1 CD302 MYOF NDUFB1 C19orf38 GPR141 OSM S100A8 GM2A CNTNAP3 ALDH2 SLC7A11 CCL20 PTX3 PPP1R15A LHFPL2 CES1 PGM1 ANKRD30BL LONP2 ARHGDIB MEGF6 CAB39 TRAF5 MSL3 PRDX1 ANKS1A FRMD4B ATM SAMSN1 GYG1 RCSD1 SULT1B1 SPSB1 CDADC1 DHCR7 SP140L BTN3A3 DUSP4 PER3 CST7 TSNAX SLC1A4 RILPL2 ITPRIP MGAM LOXHD1 SLAIN1 HECW2 SGTB TRIM27 BPI GEM TMT1B P3H2 AFF3 SAA1 OSBPL9 TMEM154 AGTPBP1 ABL1 FEM1B TAGLN2 RSAD2 SORBS3 SLC16A10 RGCC ENTPD1 HPGD TNF TSC22D1 TNS3 PPP4R2 KCNE3 GALNT3 FCN1 IPCEF1 LMNB1 SDS SLC12A5 JPT1 SPATA13 TSPAN31 VEGFB ST6GALNAC3 IFI44 ITPRID1 NHSL2 ELAPOR1 CCPG1 UBE2F RBMS1 LIN7A PARP12 HAUS4 KLHDC8B HHEX PXYLP1 COA3 KIAA0040 ALPL TMX4 UAP1L1 ZNG1C CD84 OAZ2 NIBAN2 ACTB ACOD1 PLBD1 ARG1 BTG2 DUSP1 AP3B2 PTGS2 PFN1 AGAP2 NME8 OAS1 TRIO SIGLEC1 RAB37 ICAM3 FABP5 DR1 DCUN1D3 KCNE1 PCID2 HEBP1 PAM PROK2 NFATC2IP CPPED1 PLBD2 EPSTI1 CD177 SERINC5 MPZL1 GPNMB RNF144B INPP5D SLC6A20 NRG1 IL10 SUCNR1 M6PR CAP1 S100A12 ST14 C9orf78 NDEL1 PRR13 CAMP SIAE MNDA MCEMP1 RTN3 CD109 ZFP36 P2RX7 DUSP10 RGL1 S100A9 ZNF185 ADM CEACAM4 DPY19L3 MCTS1 NFKBIZ RGS2 IGF1R PHC1 PLEK ERGIC1 NFIL3 NLRP3 USP10 RNASET2 H1-0 DAAM2 BORCS5 PADI2 MYL6 GADD45A PLA2G7 CRISPLD2 SELL MTF1 ROGDI FCAR ADAM19 EGR1 LST1 RBP7 GPR84 PFKFB2 FAM20C KIF21B THOC5 ZNF664 AIF1 CNTNAP3C CLDN4 SPTBN1 SSH2 FKBP5 NCF4 HES1 PHKA2 CAB39L ABCA2 AKR1A1 PLAC8 NARF CCL2 HSD17B11 RAB27A CCNJL COL1A1 SLC23A2 ADAP2 MME ZNF627 OSBPL6 CTLA4 APMAP VNN2 SLC17A5 FOXP2 ZNF106 CXCR2 SH3KBP1 EXOC6 PI4K2A ADGRV1 IRAG1 IL1B SCGB1A1 ATP6V1F FCHSD2 RGL4 PIGX GPX4 OAS3 VRK1 ADA2 MYO1E FGD4 FOLR3 TLK1 LRRK2 LAMTOR5 PGLYRP1

Column: 8b66720d805e62c664435968.xlsx-S7-Gene
Caption: Data 1 or bacterial (n = 9, Fig. 2b) lower respiratory tract infections (LRTI) (**Supplementary Data 8**)
Genes (325): SPR LYSMD2 MSR1 FOXG1 TRPM6 BMX PRPF40A OSM CLC MLXIP SCARB2 FDX1 FBN2 RBP7 ARL5B CLN8 RGN MAP2K1 CLIC4 CXCL10 CYSLTR1 BRF1 CEP63 ITPRIP CLIC1 TERF1 RXRA IDO1 ENPP1 PAM CXCR4 SGK1 PSD4 CPS1 TMEM140 LDHA LAMA2 PIM1 MMP7 CCT2 KCNK6 CCL4 CD177 IL33R RPS6KA2 TAGAP FGF10 EIF5 RPS6KA5 SLC26A6 UQCRC2 PAX6 KIFC1 ROR1 PYGL IDE BAG1 APP CPE PLOD1 PRKAR2A ATN1 CYP1A1 CEACAM1 OCLN MS4A3 CYBB NCF1 RIGI GGT1 WT1 RCAN1 SLC44A2 FBLN5 NR4A1 SLC29A1 TBC1D10B P2RY2 GAPDH SYK APOD PCDH9 GBP5 ALDOB SAA1 ARHGDIA HIF1A PHTF2 SOD3 SORT1 ICAM3 TGFBR1 AKR1C4 PSMC2 FAM111A IL18R1 B2M APOE PDK4 CAT ST6GALNAC3 KLRF1 DDAH2 CD4 EGR3 EGR1 NPPC IMPA2 RGS1 IL4R TNFSF12 PLEC TPST1 ARG1 SRF TCN2 TRIM63 EGLN3 AKT1 THBS2 SLC8B1 ZNF467 ASPN CCL8 SAA2 LTB GAPT NFE2L1 TNS1 TNFRSF10B SPARC CSF1R CEBPD TGFBR3 TRPM7 ENO3 TNC ALDH2 DLGAP5 EPB41 CCR2 BIRC5 GKN1 TWF2 BCKDK ZNF343 ADM PIR FN1 TMT1A PNPLA2 FABP4 SMOC2 LRP8 MFGE8 HERC5 AOC3 SLAMF1 SCAF11 DOK1 WARS1 PRKCA DRAM2 G6PC2 DDHD1 TYMS BSG CEBPB CLEC11A BLZF1 NLRP3 COL1A2 P2RY14 CCND3 ANGPTL4 CMTM2 TAP1 IL16 ACTG1 CRISPLD2 TAGLN S100A11 HPGD DHX9 GGCT GBP1 NIPSNAP1 C1QB CFAP100 QSOX1 ZFP91 ATP6V1B2 PPP1CA PLAU FBXO30 LTB4R ARRB2 PARP14 HLA-DOA FCER1G EPSTI1 SLC40A1 ID2 CXCL12 PEX11G HTRA1 DDIT4 CCL3 SNAPC1 PSME1 CES1 LRP1 ETV7 IFIT2 ZBTB16 MAPK7 PKLR RPL26 COL9A2 FCN1 FGGY SLC5A1 GPR84 IFIT5 SLCO2B1 VARS1 MAP2K6 PCSK5 B3GNT5 PIK3IP1 CFL1 MT-CO2 CD48 LSP1 ACTB POR POU2AF1 IL6R LST1 CD274 PFKFB2 ALDOA VCP FKBP5 NDUFV2 PHF6 GZMB IFITM3 SDSL SULT1B1 ECHDC3 SERTAD2 CCR1 HSPA9 LTBP2 PSMA2 SCD IFI44 SOCS3 STAT1 S100A4 HPCAL1 IL10 SEC22B IGF1R TBXAS1 UVRAG HSPH1 GPR68 IFIT3 ALOX15B BCKDHA SH3TC1 COL7A1 CEACAM5 DIO2 RSAD2 DHRS7 TSC22D3 PRKCQ P4HA2 CD83 MAPKAPK2 CFD ISOC1 THBS1 RGS19 RETN SIGLEC10 CENPO PENK MGP IER3 UBE2B SRSF4 ITGBL1 UPF1 PLOD3 MPC1 CEACAM6 GUK1 BIRC3 IL1R2 PTPN22 ATP6V1C1 DEFA4 CAPN1 NEIL3 CCL18 BCR BRCA2 SPTBN1 HACL2 MT1G AREG GBP3 CARD9 THBD PGK1 TUBA4A FURIN CD69 PDX1 MMP9 PLK2

Column: 5a2879408bdd247b245f6a68.xlsx-S2a_COVID-ARDS_vs_Other-ARDS-Name
Caption: We compared TA gene expression between COVID-ARDS and Other-ARDS patients (Methods, Fig. 1a, **Supplementary Data 2**)
Genes (681): PLPPR2 TNNI1 FAM135B SETDB2 SLC6A11 KCNA4 PYGL CHIA ANKRD55 MAP2K3 FADD CRKL BRDT KRT79 ACSM5 HPGD SLC23A2 TRAPPC13 NARF COL24A1 CAB39L NUDT16 BTN3A3 FIGN SLC30A8 RASGEF1C TMEM37 CADPS ARID3A GIN1 P2RY14 RRN3 TARS3 GAPDH EBF2 IFITM2 MICAL2 BMX PDGFB NFKBIB NR5A2 FRMD4A IGSF21 ITIH4 ICAM3 GBGT1 ZNF804A MDGA2 RIMKLB PPM1M MTPN RALBP1 PITX2 GRB10 ZBTB16 PLIN3 TBC1D8B C1QTNF1 EIF4E1B SAG HTR3E CSMD1 TSC22D3 ATOSB CCND3 GYG1 BICD2 CNTNAP3B DACH2 HPCAL1 SLC17A7 CXCL12 PSTPIP1 TENM3 TAF8 CLEC12B ARL5C MSRA ALDH2 VWA3A MROH7 ABCG4 SLC16A3 KIF3C ATP2A3 LHFPL6 FGFR4 MAP2K6 KCNN2 DDAH2 TMEM212 SLC38A9 AOC3 GABRG2 NTRK3 PCSK5 SCRT2 WHAMM STAT1 ANGPTL4 SLC44A2 AOX1 TOMM7 EGR1 WASHC5 TADA3 ZNF366 ZNF425 PPP1R1B TOR4A SSTR3 STK32B XKR3 CEBPD TWF2 HLA-G PAK3 ABHD12B G6PC2 SERPINB8 SAA1 MAX RABAC1 PLCXD3 THOC5 ZNF117 ENTREP3 CALCA LDHA FAM185A GPR132 SLC10A3 ADGRF5 NRXN2 GOLGA8G LGI1 STXBP2 SLITRK3 MYO18B FSIP2 CA2 ZFYVE26 DMXL2 PLSCR3 OR9G1 IMPA2 ADAM11 ATOH8 RPS6KA5 S100A4 ACTG1 COL9A2 COL23A1 GMEB2 CNTNAP3C POU6F2 IGSF1 CCL23 TMEM120A BRCA2 UBE2F SPEGNB RILPL2 SATL1 ARF5 EPHB6 HTN3 METRNL PAM CD93 DLGAP3 RSPO1 SELPLG NR6A1 CHRM3 FKBP5 CATSPER1 PGLYRP1 KY ITPRIP H2AL3 OAZ1 AGMO COMMD4 ZNF677 HHLA1 UNC5D MCEMP1 PLD5 LAMTOR5 KCNMB4 OR2T12 PNMA8B DNAH1 SNAPC1 MLLT1 DIO2 IL18R1 TSPO GAD2 NOAZFP CHST1 TMEM45A CCL18 INKA2 C2CD4A KCNE1 TXNDC2 PTMS DDIT4 ARHGDIB MYL6 RFLNB VXN CAT CINP PDE10A F8A2 RBM4B AIF1 ADARB2 KPNA5 VPS13D ABTB1 EBI3 PINK1 CIRSR TMEM169 C9orf78 NXPE3 GFRA2 UVRAG FJX1 VPS28 GPSM3 YPEL3 ARPC1B GNB2 BAG1 OR7G2 DEFB115 ANKRD34A MLX NEFM ELAVL3 GOLGA6L7 RNF11 ZFYVE16 PCDH11Y IL16 ENPEP ROM1 C10orf90 PRRG3 THBS1 PADI4 GADD45A IMPDH1 LAMTOR4 SEC11A TBC1D10B KLK3 BCKDK KIF5C SLC20A1 IFIH1 NKAP SLC15A1 CEMP1 DRAP1 ALOX15B PHOSPHO1 GGT1 JPH4 CHRAC1 CYLC2 OSM S100A12 SIGLEC12 CNTNAP3 PSMA8 SKIDA1 AMDHD1 PLPP7 THBD OPN5 CDA CDR2 MYO7B EGR3 PPM1F ARHGEF40 ASTN1 SGCA SIGLEC10 B3GNT5 TNFSF15 ARG1 PGLS C1orf162 PDGFC SULT1A1 IL6R KIF21B KRTAP4-16 BTN3A1 NPPC TSEN34 CORO1A IER3 IL17RA CACNA1B PRKCQ GABRB2 PFKFB2 KLF16 ESCO2 S1PR4 PCDH15 ZYX JDP2 TSPAN32 SCAND3 CEP19 LTBP2 BIN2 SYN1 CPNE4 IQSEC3 C5AR2 CYBA SYT3 P2RY1 CEACAM4 FABP4 SLC4A3 MAPK7 ENO3 SAV1 MORC4 TRPM1 EFNA3 DPPA2 FAM9A OLAH CADM2 CRISPLD2 RNPEPL1 TBC1D10C AP3B2 SIRPB2 KXD1 GNPTAB CSF3 MEGF6 CEPT1 TPM4 C11orf96 PLP2 BLOC1S6 ZNF699 EPHA6 CHST13 CA4 FGF10 TUBA4A NPIPB5 SLC26A4 TAGLN2 ACAP1 ADAP1 MAP2K1 MOB3A STON1-GTF2A1L CFD FOLR3 THBS2 IL33R TDRD10 FAM241A MLIP FCHSD2 IDO1 CFL1 ACP3 MARCHF2 UROC1 IL10 SIAE PRPF8 STEAP1B NLRP12 TBXAS1 RCAN1 KDM4B TLDC2 SMG1 MAPKAPK2 RABEPK ARF1 SYNE3 PHC2 NEFH SLC22A9 OR4F17 CAMP SCGB3A2 LMTK1 ZNF467 GBP5 MOBP THEMIS2 PCM1 NTNG1 MYADM TLK1 OR2T33 SGTB UPP1 FBXL12 CERCAM CAMK2A SOCS3 GABRA1 CNTNAP5 ADRA1A RNF44 PDE1C PIWIL1 ANK1 MAEA MAP1S TMEM233 CNTN1 KIAA0319 JOSD1 CMTM2 COLEC12 LOXL4 HK3 FUT9 UBXN6 TDRD12 PKN1 DHTKD1 KCNK9 OCLN TRAPPC1 STXBP5L R3HDM4 GARIN4 NDST4 HMGB2 CYYR1 GRM3 FBN2 GPR176 ARID3B UBE2V2 MAML1 PAX6 PCDH9 ADGRL3 SOD3 MBOAT7 MFGE8 ACTB DPEP2 PRTG ENSA CPS1 SERINC5 ERBIN PIGL WDTC1 DTNB UQCRC2 MAST1 DEF6 LGR5 PEAK3 MBTPS2 PFN1 TGS1 PON1 SPAG7 GABRA4 CYSLTR1 FCN1 PTRH1 NRG1 TMIGD3 ONECUT1 OR10H5 RAB3D SLC12A5 GJD2 ASTN2 GOLGA6L2 CSNK2A2IP PIEZO2 JPT1 SYN2 KAT8 SYK DUSP22 GUCY2D WDR72 KSR2 NKG7 STRN4 CHRD CPE OR10K1 ZNF580 LYRM7 WDR5B CSRNP3 TBPL2 FBXO43 SPTBN1 TLNRD1 UNC13A CERS3 CALB1 IRGQ BLK HTR5A SLC35D4 PNPLA2 GREB1 LSP1 HAUS7 KLF14 RTN3 SRF CNNM2 RNF144B RETN TULP1 LDB2 CCNJL LTB4R TRIM33 SHISAL2B DEF8 POTEF CT55 OR2AP1 AIF1L FAM89A ATP9B RAB37 TCP11L1 DAAM2 ABHD17A PCLAF NMNAT3 ALDOA PPP2R2C ETNPPL MUC16 TXNL4A PRKACA SLC40A1 MED30 PTCRA ARHGDIA NSUN4 SEMA6B STAC TSLIG3B NRXN1 CDH12 VSIR PCDH10 RGS19 TMEM91 ITPRID1 PRR7 LIX1L ADAMTS18 GRK6 PIK3IP1 RASGRP2 MMP9 RAB33A EID2B RGL4 EMC4 IL1R2 OR2T6 KBTBD11 F8 CFAP100 CECR2 ANKRD30BL DAB1 COTL1 MYOF SP140 SLC13A1 SPATA20 LAMC3 POU4F2 ARK2C PGM1 PGAP6 TSPAN7 PTPRB DMRTC1 SAMD12 RUNX1T1 RGS14 PLBD1 ECHDC3 PHF11 DDX60 FAM78B OSCAR RNFT2 ATL3 SCN2B SUCNR1 SPC25 CYB5R3 NR2F1 EPSTI1 ARMC12 TPST1 MAB21L3 KIAA1328 RBP4 SLC17A5 LCNL1 C19orf38 CDC14A SPSB3 CDKN2D BCORL1 FKBP8 SLC30A10 CHRNA7 SULT1B1 RBP7 PYCARD DGKD MMP25 AREG TRPM7 PATL2 TP53I11 ZNF66 SLC11A1 TESC TKT PAFAH1B2 EXD1 PNPLA3 TMEM130 MSN MRO SMAP2 GRM4 PCTP HOXB13 NLRP3 TRIM63 PSMF1 FUT7 TPI1 UGT8 KLF9 GMFG GXYLT1 RCSD1 MRGPRX3 NEDD4 MYT1 COL9A1 SH3BGRL3
